Paper: PMC6173882
Source: Rummagene, which extracts columns of genes from supplementary tables. Genes are given as human symbols even where the study used another organism, and not in the table's order.

Column: 40824_2018_Article_141.nxml--Gene
Caption: First, mRNAs were extracted from at least 3 samples of each group after **1**  Sequence lists for the primers used in this studyGAPDHFN1COL1A1COL4A1-A2COL2A1LAMB1DCNBGNACAN
Genes (8): FN1, DCN, COL2A1, BGN, COL1A1, ACAN, LAMB1, GAPDH
